Source: Rummagene, which extracts columns of genes from supplementary tables. Genes are given as human symbols even where the study used another organism, and not in the table's order.

Genes (6): CD82, CKLF, MIEN1, POLR3E, POLR3F, POLR3G
Column: 41598_2021_Article_99655.nxml--Parameters_3
Caption: methodology thereafter. The assumed values of the benefits and costs are listed in Table **4**  Assumed values for the replication dynamics equations’ benefits and costsC31C32C33C34C35C36C37C38

Paper: PMC8511225
